Paper: PMC2527504
Source: Rummagene, which extracts columns of genes from supplementary tables. Genes are given as human symbols even where the study used another organism, and not in the table's order.

Column: 1756-0500-1-47.nxml--Symbol; 1756-0500-1-47.nxml--Gene
Caption: geometric mean of the best suited ones. The Bestkeeper ranking is shown in Table **3**  Evaluation of the usefulness of six potential reference genes in eight tissues of Atlantic cod ranked by the Bestkeeper software. 1 (bold) = best, 10 = worst. Six individuals from four populations (one with n = 5, total n = 23) were analyzed for 10 genes in six tissues. Ranking of reference genes according to the Bestkeeper software in six tissues of Atlantic cod. n = 23ACTBEF1AARP-2RPS9ARPGAPDHUbiRPL4RPL22RPL37
Genes (6): RPS9 RPL4 RPL37 RPL22 GAPDH ACTB
